Paper: PMC6075738 (part 5 of 18)
Gene lists read by software from the paper's tables and supplementary files (Rummagene). Names were converted to human gene symbols, whatever the organism studied; row order is not kept.

Column: NIHMS977848-supplement-6.xlsx-Pure_Seminomas_to_PureEmbryonal-Unnamed_43
Caption: we defined a ranked series of miRNAs that distinguish seminoma, EC, and other NSGCTs (**Table S5**)
Genes (1391): AARD ABCA5 ABCA7 ABCB5 ABCC12 ABCC4 ABCD2 ABCD4 ABCG4 ABCG5 ABHD14A ABHD16A ABHD6 ABLIM3 ABRAXAS1 ACE ACOT12 ACTG2 ACVR1B ADAM23 ADAM32 ADAM8 ADAMTS14 ADAMTS19 ADAMTS8 ADAMTSL3 ADAMTSL4 ADCY1 ADD2 ADGRL1 ADTRP AFAP1L1 AFDN AGBL2 AGGF1 AGPAT4 AHI1 AHNAK AICDA AIM2 AJM1 AJUBA AK5 AK7 AKAP11 AKAP5 AKAP7 AKAP9 ALK ALKBH2 ALPK3 ALX4 ANAPC4 ANGEL1 ANKRD12 ANKRD2 ANKRD26 ANKRD36 ANKRD36B ANKRD52 ANO3 AP3B2 AP3M2 APC APCDD1 APH1B APLP1 APOL6 AQP6 ARHGAP21 ARHGAP28 ARHGEF1 ARID5B ARRDC4 ARVCF ASAH1 ASAP2 ASAP3 ASB2 ASB7 ASTN1 ASXL1 ATG2A ATG2B ATOH7 ATOSA ATP2A1 ATP2B1 ATP2B2 ATP4A ATP7A ATP8A1 ATP8B3 ATR ATRN ATXN1 ATXN7 B3GAT2 B3GNT9 B4GALNT1 BACH1 BAG3 BAHD1 BAIAP3 BAMBI BANK1 BBS10 BBS5 BCDIN3D BCL7A BEND4 BEND6 BICDL1 BICRAL BLK BLOC1S3 BLZF1 BMERB1 BMF BMI1 BNC1 BNC2 BNIP5 BRD10 BRSK1 BSN BST1 BTAF1 BTBD17 BTBD8 BTNL9 BTRC C14orf39 C15orf61 C17orf67 C19orf44 C1QL4 C1orf115 C2 C22orf39 C5 C6orf163 C6orf52 CA13 CA3 CABYR CACNA1G CACNA2D2 CACNA2D3 CACNB3 CACUL1 CADM4 CALN1 CAMK2A CAMK2D CAMP CAPN13 CAPN14 CAPN3 CARD8 CARF CARMIL3 CATSPERE CATSPERG CBLB CC2D2B CCDC117 CCDC148 CCDC171 CCDC181 CCDC191 CCDC88A CCDC92 CCNG2 CCP110 CD160 CD164 CD19 CD200R1 CD207 CD226 CD28 CD33 CD38 CD3G CD40LG CD47 CD6 CD96 CDC42SE2 CDCA7 CDH12 CDH2 CDH24 CDK2AP1 CDK5R1 CDO1 CDX1 CDYL CEACAM6 CEBPA CELF6 CELSR1 CEP19 CEP290 CERS6 CES3 CETP CFAP161 CFAP20DC CFAP44 CFAP47 CFAP58 CFP CGB7 CHAT CHD6 CHD7 CHN1 CHN2 CHRFAM7A CHRNA10 CHST2 CIC CIMIP2B CIZ1 CLDN15 CLDN19 CLEC4D CLEC4F CLEC6A CLHC1 CLIC5 CLIP3 CLMN CNIH2 CNR1 CNTLN CNTN3 CNTN4 CNTRL COL17A1 COL22A1 COL23A1 COL6A6 COMMD3 CPAP CPEB1 CPEB3 CPLANE1 CPN1 CPNE9 CPS1 CRHBP CRTC3 CSAD CSGALNACT2 CSMD1 CSMD3 CSNK1E CSNK1G1 CSRNP2 CTAG2 CTXN1 CUL9 CUX2 CXCL9 CXCR4 CXCR6 CYP26B1 CYP2C8 CYP2F1 CYP2R1 CYP2U1 CYP46A1 CYP4X1 CYP7A1 CYS1 CYTH1 DACH2 DAPP1 DCAF4L1 DCAF4L2 DCAF5 DCANP1 DCHS1 DCLK2 DCST2 DCUN1D4 DDHD1 DDHD2 DDIT4L DDX4 DDX53 DDX6 DDX60 DEFB124 DEFB126 DENND4A DENND5B DEPDC7 DGAT2 DGAT2L6 DGKD DHFR2 DIP2A DISP2 DLK2 DMC1 DMRT1 DMXL2 DNAAF4 DNAAF9 DNAH1 DNAH10 DNAH5 DNAH8 DNAJC13 DNAJC22 DNAJC28 DNASE1L3 DNHD1 DNMBP DOCK11 DOCK8 DOK1 DOK3 DOP1B DPP10 DPY19L2 DPYS DPYSL5 DQX1 DRC2 DSG4 DST DTHD1 DUOX1 DUSP18 DUSP19 DUSP22 DVL3 DYRK1B DZIP1L DZIP3 EDAR EFCAB7 EFEMP1 EFHC1 EFNA3 EHD3 EID2B ELAVL2 ELL ELMO1 ELOVL3 ELOVL6 EML5 EML6 EMX1 ENC1 ENKUR ENTPD5 ENTREP3 EOGT EPB41L2 EPB41L4A EPHA7 EPM2A EPX ERCC6 ESPNL ESRRG ETV5 ETV7 EXD2 EXOC6 EYS FABP7 FAIM2 FAM117B FAM124B FAM135B FAM171A2 FAM186A FAM221A FAM222B FAM227B FAM47E FAM53A FAM53B FAM9B FARP2 FBLN5 FBXL2 FBXL20 FBXO10 FBXO41 FBXO43 FBXO45 FBXO46 FBXO6 FCHSD2 FCMR FCRL1 FCRL2 FCRL3 FCRL6 FCRLA FGD3 FGD5 FGF13 FGF9 FMN2 FMNL3 FMO3 FNBP1L FNDC5 FNDC7 FOCAD FOLR1 FOXD2 FOXI1 FOXO1 FOXR2 FRMD6 FRY FRZB FSD1 FSD1L FTHL17 FYB1 FYTTD1 G2E3 G6PC1 GAB2 GABRA3 GABRE GAL3ST1 GALC GALNT16 GARIN1A GAS2L1 GBA3 GCA GCAT GCK GCNT1 GCOM1 GDPD4 GET1 GFI1 GHRL GIP GKAP1 GLIPR2 GLIS3 GLRA2 GLYATL1 GLYATL2 GMPR GNA14 GNAO1 GNAT2 GNE GOLGA8A GPAT2 GPAT4 GPATCH11 GPHA2 GPR137B GPR151 GPR155 GPR161 GPR174 GPR18 GPR39 GPR4 GPR55 GPR61 GPR82 GPRASP1 GPRIN3 GRAMD1C GRAMD4 GRIN3A GRM1 GRM2 GSTA4 GXYLT1 GXYLT2 GYS2 GZMK H1-2 H2AC14 H2AC16 H2AC4 H2AC6 H2AC8 H2BC13 H2BC14 H2BC5 H3C1 H3C10 H3C3 H4C4 HABP4 HACD4 HCN1 HCN4 HDAC9 HDC HEATR5B HECA HECTD4 HECW2 HERC5 HERPUD2 HFM1 HGSNAT HHEX HIVEP1 HLCS HLF HMG20A HOXB7 HPCA HPD HPS4 HPX HSF2 HSPBAP1 HTR1B HTR6 HTR7 HUNK HVCN1 ICAM4 ID4 IER5 IFI16 IFIH1 IFIT5 IFNAR2 IFNG IFT172 IFT80 IGF1 IGIP IGSF22 IGSF5 IGSF6 IKZF1 IKZF2 IKZF3 IL12B IL16 IL18RAP IL22RA1 IL2RB INPP5E INPPL1 INSC INSM2 INSYN2B IPCEF1 IQCH IQCN IRF4 IRF9 IRGQ IRX1 IRX5 IRX6 ITIH4 ITM2C ITPRIP JCAD JOSD1 JUP KANK1 KANK3 KANK4 KAT2B KATNAL1 KATNBL1 KBTBD4 KCNA2 KCNA3 KCNB2 KCNC1 KCNH3 KCNH7 KCNIP2 KCNJ10 KCNJ12 KCNK10 KCNK13 KCNN3 KCNRG KCNS1 KCNV2 KIAA0319 KIAA0513 KIF21B KIF25 KIF26A KIF7 KIT KLF12 KLF7 KLHL15 KLHL24 KLK2 KLK5 KNTC1 KREMEN1 KSR2 L3MBTL2 LANCL1 LANCL2 LAX1 LBH LCLAT1 LCMT2 LCOR LDHAL6A LDLRAD3 LHB LHFPL2 LHFPL3 LIFR LIN7B LINGO2 LMO2 LNPK LOXL2 LPIN1 LPIN2 LRAT LRRC37B LRRC49 LRRC4B LRRC7 LRRIQ1 LUZP4 LY75 LY9 LYG2 LYST LZTS1 M1AP MACROH2A2 MAG MAGEA10 MAGEA4 MAGEA8 MAGEA9B MAGEB1 MAGEB16 MAGEB18 MAGEB2 MAGEC1 MAGEC2 MAGEC3 MANEA MAP1A MAP3K12 MAP3K19 MAP3K5 MAP3K8 MAP4K4 MAP7D2 MAPDA MAPKBP1 MAST1 MAST3 MATCAP2 MBP MCMDC2 MCOLN2 MDGA2 MEGF9 MEIOB MESP2 METTL4 MEX3A MEX3B MFAP3L MGAT3 MGAT4A MGAT5 MGAT5B MIA MIA2 MICAL1 MINAR1 MLLT3 MLNR MME MMP16 MMP2 MMP25 MNX1 MOB1B MRGPRX3 MRTFB MS4A1 MS4A12 MSC MSH4 MSL2 MSX2 MTCP1 MTMR10 MTMR3 MTMR7 MTURN MTUS2 MUC21 MUCL3 MVB12B MVK MYB MYCL MYH4 MYO15B MYO16 MYO3B NAA11 NAA40 NAB2 NABP1 NACAD NAIP NALCN NALF2 NANOS1 NANOS3 NAPSA NBAS NBPF11 NBPF14 NBPF15 NBPF3 NBPF9 NCK2 NCKAP1 NCOA6 NCOA7 NCR3 NECAB1 NEDD4 NEIL2 NEK1 NEK5 NELL1 NELL2 NENF NETO2 NEURL1 NEUROG1 NFASC NFIB NIN NISCH NKAIN2 NKAIN4 NKPD1 NKX2-2 NLRC5 NLRP1 NLRP14 NLRP9 NME9 NMUR1 NPBWR1 NPFF NPHP1 NPY1R NPY5R NR1D2 NR2C2AP NRCAM NRG2 NRG3 NRL NRXN2 NT5C2 NT5DC3 NTAN1 NTRK3 NUDT11 NUDT17 NUTM2A NUTM2D NXPH4 OC90 OPHN1 OPRK1 OR2B6 OR2C3 OR2L2 OR4F29 OR7E24 OSBPL3 OTOF OTUD3 P2RY10 P2RY12 P2RY13 P2RY4 P3H2 PABIR3 PABPC5 PACC1 PADI2 PAG1 PAK5 PALM3 PARD6G PARP15 PARP16 PASD1 PASK PBX2 PBXIP1 PCMTD1 PCSK1N PCYOX1 PCYOX1L PDCD1 PDCD4 PDE2A PDE3B PDE4B PDE8A PDPN PEX11A PFKM PGBD2 PGLYRP4 PHOX2A PHTF2 PIANP PIAS1 PIAS3 PIBF1 PIGH PIK3C2B PIK3CD PIK3CG PIK3R2 PIK3R3 PIP4P2 PIP5K1B PIWIL1 PIWIL4 PKD1L2 PLA2G2D PLB1 PLCD4 PLCE1 PLCG2 PLCXD2 PLEKHA1 PLEKHA2 PLEKHA7 PLEKHG4 PLEKHH1 PLEKHM3 PLPP4 PLXNA2 PNLDC1 PNMA8A PODXL2 POGZ PON3 POPDC1 POU2F2 PPARD PPARG PPFIA3 PPM1J PPM1M PPP1R13B PPP1R14C PPP1R18 PPP1R3B PPP2R5B PPP3CC PPP4R3C PPP4R4 PRAME PRCD PRDM1 PRELP PREX1 PRODH PROSER3 PRPH2 PRR15 PRR18 PRSS53 PSD2 PSD4 PSKH2 PSORS1C2 PTH2 PTH2R PTHLH PTK2B PTPN22 PTPN3 PTPRC PTPRS PTPRT PVRIG PXDC1 PXDNL PYHIN1 QRFP R3HDM1 RAB11FIP5 RAB29 RAB36 RAB4B RAB6B RAB6D RACGAP1 RAD51AP2 RAI1 RALGAPA1 RALGPS1 RANBP17 RAPGEF2 RAPH1 RARB RASD1 RASGRF1 RASGRP1 RASL10B RASSF2 RAVER2 RBL2 RBM11 RBM20 RBM24 RBM46 RBMXL2 RCBTB2 RD3 REC114 REDIC1 REM1 RET RETREG2 REV3L RFESD RFXAP RGL4 RGS20 RHD RHEX RHOBTB3 RIBC1 RIC8B RNASE10 RNF144A RNF146 RNF17 RNF180 RNF182 RNF214 RNF216 RNF43 RNPEP RORB RP1L1 RPL10L RPP30 RPRM RPS6KA3 RPS6KA5 RSPH10B2 RTBDN RTL4 RTN1 RTN4RL1 RUBCN RUSC1 S100A1 S100Z SACS SAMD11 SAMD5 SAMTOR SANBR SAXO2 SAXO5 SAXO6 SBK1 SCAMP5 SCAPER SCN11A SCN2A SCN8A SCPEP1 SCUBE3 SDC2 SEC16B SEC31B SECISBP2L SEMA4F SEMA4G SENP5 SERTAD2 SESTD1 SFI1 SFMBT1 SFR1 SFTPB SH2D1A SH2D4B SH2D6 SH3BGR SH3BP1 SHD SHE SHFL SHH SHOC2 SIAE SIDT2 SIGLEC8 SIK2 SIPA1L2 SIPA1L3 SIRAL2 SIRPG SIX2 SKAP2 SLA2 SLAMF6 SLAMF7 SLC12A5 SLC12A6 SLC17A7 SLC18A2 SLC22A5 SLC25A12 SLC26A3 SLC26A7 SLC28A3 SLC35A1 SLC40A1 SLC43A1 SLC45A3 SLC4A11 SLC4A8 SLC5A7 SLC60A1 SLC6A5 SLC7A4 SLC9A5 SLC9B2 SLF2 SLFN5 SLITRK2 SMAD3 SMAD9 SMARCA2 SMCHD1 SMPDL3A SNAP91 SNCA SNORC SNTN SNX1 SNX10 SNX31 SOAT2 SOCS4 SOSTDC1 SOX12 SOX17 SPATA31E1 SPATS2 SPDYC SPEF2 SPEN SPESP1 SPMIP4 SPTBN4 SPX SRD5A3 SRGAP1 SSUH2 ST3GAL3 ST6GALNAC1 ST6GALNAC3 ST7L ST8SIA1 STAC3 STAT1 STAT2 STIM1 STK31 STK36 STK39 STON2 STOX1 STRA6 STRADA STRIP2 STXBP5 STXBP6 SUFU SUGCT SUMF1 SUSD6 SV2B SYCP2 SYNM SYT16 SYT2 SYT9 SYTL4 SYTL5 SZT2 TAC3 TAGLN3 TAMALIN TANC1 TANC2 TAOK2 TAT TBC1D14 TBC1D20 TBC1D2B TBC1D5 TBL1X TBL2 TBPL2 TCAP TCHP TCL1A TCL1B TCP11L1 TDRD10 TDRD12 TDRD7 TDRKH TEAD2 TEDDM1 TENM1 TENT5C TEP1 TESPA1 TET2 TEX2 TFAP2A TFDP3 TGIF2LX THAP8 THEMIS THNSL1 TIFAB TLN2 TLR10 TLR6 TLX2 TMCC2 TMEM106B TMEM123 TMEM132A TMEM145 TMEM14A TMEM156 TMEM169 TMEM17 TMEM170B TMEM178A TMEM260 TMEM51 TMIGD2 TMOD1 TMOD4 TNFRSF13C TNFRSF19 TNFRSF25 TNPO2 TOX TOX2 TP53INP1 TPH1 TPTE2 TRAK2 TRAM1L1 TRAM2 TRANK1 TRAPPC6A TRAPPC9 TRAT1 TRIL TRIM13 TRIM17 TRIM2 TRIM6 TRPC5 TRPM6 TSEN34 TSHR TSHZ3 TSN TSPAN14 TSPYL6 TTBK1 TTBK2 TTC24 TTC28 TTC3 TTLL3 TUBA4B TUBB8 TUBGCP2 TUBGCP5 TUBGCP6 TUFT1 TULP4 TXK TXLNB TXNDC15 UBD UBE3B UBN1 UBQLN4 UBR1 UGT2B15 UHRF2 UNC45B UNC79 USP3 USP46 USP6 UTRN UTS2B VARS2 VASH1 VAV1 VMA21 VN1R5 VPS13A VPS37D VWA5B2 WASF1 WDR17 WDR35 WDR47 WDR62 WNK4 WNT2B XAGE1B XKR9 XRN1 YAF2 YPEL1 YPEL2 YPEL4 ZAN ZAP70 ZBBX ZBTB18 ZBTB21 ZBTB38 ZBTB39 ZBTB43 ZBTB44 ZC3H6 ZCCHC2 ZCWPW1 ZCWPW2 ZEB1 ZFP14 ZFP2 ZFP28 ZFP30 ZFP37 ZFP69B ZFP90 ZFTA ZHX1 ZHX2 ZHX3 ZMAT1 ZMIZ1 ZNF10 ZNF112 ZNF135 ZNF14 ZNF155 ZNF177 ZNF184 ZNF197 ZNF2 ZNF211 ZNF214 ZNF224 ZNF225 ZNF227 ZNF229 ZNF230 ZNF233 ZNF235 ZNF236 ZNF266 ZNF28 ZNF280C ZNF280D ZNF285 ZNF292 ZNF304 ZNF331 ZNF333 ZNF345 ZNF347 ZNF382 ZNF383 ZNF385A ZNF404 ZNF407 ZNF417 ZNF428 ZNF432 ZNF436 ZNF446 ZNF451 ZNF470 ZNF471 ZNF490 ZNF491 ZNF497 ZNF518B ZNF526 ZNF528 ZNF529 ZNF530 ZNF546 ZNF547 ZNF548 ZNF549 ZNF550 ZNF557 ZNF565 ZNF566 ZNF569 ZNF570 ZNF571 ZNF575 ZNF577 ZNF582 ZNF583 ZNF597 ZNF599 ZNF606 ZNF607 ZNF610 ZNF624 ZNF638 ZNF641 ZNF654 ZNF658 ZNF664 ZNF665 ZNF671 ZNF705A ZNF709 ZNF71 ZNF766 ZNF80 ZNF805 ZNF83 ZNF831 ZNF853 ZNF862 ZNF875 ZNF879 ZNRF2 ZRANB3 ZSCAN32 ZSWIM8

Column: NIHMS977848-supplement-6.xlsx-Pure_Seminomas_to_PureEmbryonal-Unnamed_148
Caption: we defined a ranked series of miRNAs that distinguish seminoma, EC, and other NSGCTs (**Table S5**)
Genes (1391): AARD ABCA5 ABCA7 ABCB5 ABCC12 ABCC4 ABCD2 ABCD4 ABCG4 ABCG5 ABHD14A ABHD16A ABHD6 ABLIM3 ABRAXAS1 ACE ACOT12 ACTG2 ACVR1B ADAM23 ADAM32 ADAM8 ADAMTS14 ADAMTS19 ADAMTS8 ADAMTSL3 ADAMTSL4 ADCY1 ADD2 ADGRL1 ADTRP AFAP1L1 AFDN AGBL2 AGGF1 AGPAT4 AHI1 AHNAK AICDA AIM2 AJM1 AJUBA AK5 AK7 AKAP11 AKAP5 AKAP7 AKAP9 ALK ALKBH2 ALPK3 ALX4 ANAPC4 ANGEL1 ANKRD12 ANKRD2 ANKRD26 ANKRD36 ANKRD36B ANKRD52 ANO3 AP3B2 AP3M2 APC APCDD1 APH1B APLP1 APOL6 AQP6 ARHGAP21 ARHGAP28 ARHGEF1 ARID5B ARRDC4 ARVCF ASAH1 ASAP2 ASAP3 ASB2 ASB7 ASTN1 ASXL1 ATG2A ATG2B ATOH7 ATOSA ATP2A1 ATP2B1 ATP2B2 ATP4A ATP7A ATP8A1 ATP8B3 ATR ATRN ATXN1 ATXN7 B3GAT2 B3GNT9 B4GALNT1 BACH1 BAG3 BAHD1 BAIAP3 BAMBI BANK1 BBS10 BBS5 BCDIN3D BCL7A BEND4 BEND6 BICDL1 BICRAL BLK BLOC1S3 BLZF1 BMERB1 BMF BMI1 BNC1 BNC2 BNIP5 BRD10 BRSK1 BSN BST1 BTAF1 BTBD17 BTBD8 BTNL9 BTRC C14orf39 C15orf61 C17orf67 C19orf44 C1QL4 C1orf115 C22orf39 C5 C6 C6orf163 C6orf52 CA13 CA3 CABYR CACNA1G CACNA2D2 CACNA2D3 CACNB3 CACUL1 CADM4 CALN1 CAMK2A CAMK2D CAMP CAPN13 CAPN14 CAPN3 CARD8 CARF CARMIL3 CATSPERE CATSPERG CBLB CC2D2B CCDC117 CCDC148 CCDC171 CCDC181 CCDC191 CCDC88A CCDC92 CCNG2 CCP110 CD160 CD164 CD19 CD200R1 CD207 CD226 CD28 CD33 CD38 CD3G CD40LG CD47 CD6 CD96 CDC42SE2 CDCA7 CDH12 CDH2 CDH24 CDK2AP1 CDK5R1 CDO1 CDX1 CDYL CEACAM6 CEBPA CELF6 CELSR1 CEP19 CEP290 CERS6 CES3 CETP CFAP161 CFAP20DC CFAP44 CFAP47 CFAP58 CFP CGB7 CHAT CHD6 CHD7 CHN1 CHN2 CHRFAM7A CHRNA10 CHST2 CIC CIMIP2B CIZ1 CLDN15 CLDN19 CLEC4D CLEC4F CLEC6A CLHC1 CLIC5 CLIP3 CLMN CNIH2 CNR1 CNTLN CNTN3 CNTN4 CNTRL COL17A1 COL22A1 COL23A1 COL6A6 COMMD3 CPAP CPEB1 CPEB3 CPLANE1 CPN1 CPNE9 CPS1 CRHBP CRTC3 CSAD CSGALNACT2 CSMD1 CSMD3 CSNK1E CSNK1G1 CSRNP2 CTAG2 CTXN1 CUL9 CUX2 CXCL9 CXCR4 CXCR6 CYP26B1 CYP2C8 CYP2F1 CYP2R1 CYP2U1 CYP46A1 CYP4X1 CYP7A1 CYS1 CYTH1 DACH2 DAPP1 DCAF4L1 DCAF4L2 DCAF5 DCANP1 DCHS1 DCLK2 DCST2 DCUN1D4 DDHD1 DDHD2 DDIT4L DDX4 DDX53 DDX6 DDX60 DEFB124 DEFB126 DENND4A DENND5B DEPDC7 DGAT2 DGAT2L6 DGKD DHFR2 DIP2A DISP2 DLK2 DMC1 DMRT1 DMXL2 DNAAF4 DNAAF9 DNAH1 DNAH10 DNAH5 DNAH8 DNAJC13 DNAJC22 DNAJC28 DNASE1L3 DNHD1 DNMBP DOCK11 DOCK8 DOK1 DOK3 DOP1B DPP10 DPY19L2 DPYS DPYSL5 DQX1 DRC2 DSG4 DST DTHD1 DUOX1 DUSP18 DUSP19 DUSP22 DVL3 DYRK1B DZIP1L DZIP3 EDAR EFCAB7 EFEMP1 EFHC1 EFNA3 EHD3 EID2B ELAVL2 ELL ELMO1 ELOVL3 ELOVL6 EML5 EML6 EMX1 ENC1 ENKUR ENTPD5 ENTREP3 EOGT EPB41L2 EPB41L4A EPHA7 EPM2A EPX ERCC6 ESPNL ESRRG ETV5 ETV7 EXD2 EXOC6 EYS FABP7 FAIM2 FAM117B FAM124B FAM135B FAM171A2 FAM186A FAM221A FAM222B FAM227B FAM47E FAM53A FAM53B FAM9B FARP2 FBLN5 FBXL2 FBXL20 FBXO10 FBXO41 FBXO43 FBXO45 FBXO46 FBXO6 FCHSD2 FCMR FCRL1 FCRL2 FCRL3 FCRL6 FCRLA FGD3 FGD5 FGF13 FGF9 FMN2 FMNL3 FMO3 FNBP1L FNDC5 FNDC7 FOCAD FOLR1 FOXD2 FOXI1 FOXO1 FOXR2 FRMD6 FRY FRZB FSD1 FSD1L FTHL17 FYB1 FYTTD1 G2E3 G6PC1 GAB2 GABRA3 GABRE GAL3ST1 GALC GALNT16 GARIN1A GAS2L1 GBA3 GCA GCAT GCK GCNT1 GCOM1 GDPD4 GET1 GFI1 GHRL GIP GKAP1 GLIPR2 GLIS3 GLRA2 GLYATL1 GLYATL2 GMPR GNA14 GNAO1 GNAT2 GNE GOLGA8A GPAT2 GPAT4 GPATCH11 GPHA2 GPR137B GPR151 GPR155 GPR161 GPR174 GPR18 GPR39 GPR4 GPR55 GPR61 GPR82 GPRASP1 GPRIN3 GRAMD1C GRAMD4 GRIN3A GRM1 GRM2 GSTA4 GXYLT1 GXYLT2 GYS2 GZMK H1-2 H2AC14 H2AC16 H2AC4 H2AC6 H2AC8 H2BC13 H2BC14 H2BC5 H3C1 H3C10 H3C3 H4C4 HABP4 HACD4 HCN1 HCN4 HDAC9 HDC HEATR5B HECA HECTD4 HECW2 HERC5 HERPUD2 HFM1 HGSNAT HHEX HIVEP1 HLCS HLF HMG20A HOXB7 HPCA HPD HPS4 HPX HSF2 HSPBAP1 HTR1B HTR6 HTR7 HUNK HVCN1 ICAM4 ID4 IER5 IFI16 IFIH1 IFIT5 IFNAR2 IFNG IFT172 IFT80 IGF1 IGIP IGSF22 IGSF5 IGSF6 IKZF1 IKZF2 IKZF3 IL12B IL16 IL18RAP IL22RA1 IL2RB INPP5E INPPL1 INSC INSM2 INSYN2B IPCEF1 IQCH IQCN IRF4 IRF9 IRGQ IRX1 IRX5 IRX6 ITIH4 ITM2C ITPRIP JCAD JOSD1 JUP KANK1 KANK3 KANK4 KAT2B KATNAL1 KATNBL1 KBTBD4 KCNA2 KCNA3 KCNB2 KCNC1 KCNH3 KCNH7 KCNIP2 KCNJ10 KCNJ12 KCNK10 KCNK13 KCNN3 KCNRG KCNS1 KCNV2 KIAA0319 KIAA0513 KIF21B KIF25 KIF26A KIF7 KIT KLF12 KLF7 KLHL15 KLHL24 KLK2 KLK5 KNTC1 KREMEN1 KSR2 L3MBTL2 LANCL1 LANCL2 LAX1 LBH LCLAT1 LCMT2 LCOR LDHAL6A LDLRAD3 LHB LHFPL2 LHFPL3 LIFR LIN7B LINGO2 LMO2 LNPK LOXL2 LPIN1 LPIN2 LRAT LRRC37B LRRC49 LRRC4B LRRC7 LRRIQ1 LUZP4 LY75 LY9 LYG2 LYST LZTS1 M1AP MACROH2A2 MAG MAGEA10 MAGEA4 MAGEA8 MAGEA9B MAGEB1 MAGEB16 MAGEB18 MAGEB2 MAGEC1 MAGEC2 MAGEC3 MANEA MAP1A MAP3K12 MAP3K19 MAP3K5 MAP3K8 MAP4K4 MAP7D2 MAPDA MAPKBP1 MAST1 MAST3 MATCAP2 MBP MCMDC2 MCOLN2 MDGA2 MEGF9 MEIOB MESP2 METTL4 MEX3A MEX3B MFAP3L MGAT3 MGAT4A MGAT5 MGAT5B MIA MIA2 MICAL1 MINAR1 MLLT3 MLNR MME MMP16 MMP2 MMP25 MNX1 MOB1B MRGPRX3 MRTFB MS4A1 MS4A12 MSC MSH4 MSL2 MSX2 MTCP1 MTMR10 MTMR3 MTMR7 MTURN MTUS2 MUC21 MUCL3 MVB12B MVK MYB MYCL MYH4 MYO15B MYO16 MYO3B NAA11 NAA40 NAB2 NABP1 NACAD NAIP NALCN NALF2 NANOS1 NANOS3 NAPSA NBAS NBPF11 NBPF14 NBPF15 NBPF3 NBPF9 NCK2 NCKAP1 NCOA6 NCOA7 NCR3 NECAB1 NEDD4 NEIL2 NEK1 NEK5 NELL1 NELL2 NENF NETO2 NEURL1 NEUROG1 NFASC NFIB NIN NISCH NKAIN2 NKAIN4 NKPD1 NKX2-2 NLRC5 NLRP1 NLRP14 NLRP9 NME9 NMUR1 NPBWR1 NPFF NPHP1 NPY1R NPY5R NR1D2 NR2C2AP NRCAM NRG2 NRG3 NRL NRXN2 NT5C2 NT5DC3 NTAN1 NTRK3 NUDT11 NUDT17 NUTM2A NUTM2D NXPH4 OC90 OPHN1 OPRK1 OR2B6 OR2C3 OR2L2 OR4F29 OR7E24 OSBPL3 OTOF OTUD3 P2RY10 P2RY12 P2RY13 P2RY4 P3H2 PABIR3 PABPC5 PACC1 PADI2 PAG1 PAK5 PALM3 PARD6G PARP15 PARP16 PASD1 PASK PBX2 PBXIP1 PCMTD1 PCSK1N PCYOX1 PCYOX1L PDCD1 PDCD4 PDE2A PDE3B PDE4B PDE8A PDPN PEX11A PFKM PGBD2 PGLYRP4 PHOX2A PHTF2 PIANP PIAS1 PIAS3 PIBF1 PIGH PIK3C2B PIK3CD PIK3CG PIK3R2 PIK3R3 PIP4P2 PIP5K1B PIWIL1 PIWIL4 PKD1L2 PLA2G2D PLB1 PLCD4 PLCE1 PLCG2 PLCXD2 PLEKHA1 PLEKHA2 PLEKHA7 PLEKHG4 PLEKHH1 PLEKHM3 PLPP4 PLXNA2 PNLDC1 PNMA8A PODXL2 POGZ PON3 POPDC1 POU2F2 PPARD PPARG PPFIA3 PPM1J PPM1M PPP1R13B PPP1R14C PPP1R18 PPP1R3B PPP2R5B PPP3CC PPP4R3C PPP4R4 PRAME PRCD PRDM1 PRELP PREX1 PRODH PROSER3 PRPH2 PRR15 PRR18 PRSS53 PSD2 PSD4 PSKH2 PSORS1C2 PTH2 PTH2R PTHLH PTK2B PTPN22 PTPN3 PTPRC PTPRS PTPRT PVRIG PXDC1 PXDNL PYHIN1 QRFP R3HDM1 RAB11FIP5 RAB29 RAB36 RAB4B RAB6B RAB6D RACGAP1 RAD51AP2 RAI1 RALGAPA1 RALGPS1 RANBP17 RAPGEF2 RAPH1 RARB RASD1 RASGRF1 RASGRP1 RASL10B RASSF2 RAVER2 RBL2 RBM11 RBM20 RBM24 RBM46 RBMXL2 RCBTB2 RD3 REC114 REDIC1 REM1 RET RETREG2 REV3L RFESD RFXAP RGL4 RGS20 RHD RHEX RHOBTB3 RIBC1 RIC8B RNASE10 RNF144A RNF146 RNF17 RNF180 RNF182 RNF214 RNF216 RNF43 RNPEP RORB RP1L1 RPL10L RPP30 RPRM RPS6KA3 RPS6KA5 RSPH10B2 RTBDN RTL4 RTN1 RTN4RL1 RUBCN RUSC1 S100A1 S100Z SACS SAMD11 SAMD5 SAMTOR SANBR SAXO2 SAXO5 SAXO6 SBK1 SCAMP5 SCAPER SCN11A SCN2A SCN8A SCPEP1 SCUBE3 SDC2 SEC16B SEC31B SECISBP2L SEMA4F SEMA4G SENP5 SERTAD2 SESTD1 SFI1 SFMBT1 SFR1 SFTPB SH2D1A SH2D4B SH2D6 SH3BGR SH3BP1 SHD SHE SHFL SHH SHOC2 SIAE SIDT2 SIGLEC8 SIK2 SIPA1L2 SIPA1L3 SIRAL2 SIRPG SIX2 SKAP2 SLA2 SLAMF6 SLAMF7 SLC12A5 SLC12A6 SLC17A7 SLC18A2 SLC22A5 SLC25A12 SLC26A3 SLC26A7 SLC28A3 SLC35A1 SLC40A1 SLC43A1 SLC45A3 SLC4A11 SLC4A8 SLC5A7 SLC60A1 SLC6A5 SLC7A4 SLC9A5 SLC9B2 SLF2 SLFN5 SLITRK2 SMAD3 SMAD9 SMARCA2 SMCHD1 SMPDL3A SNAP91 SNCA SNORC SNTN SNX1 SNX10 SNX31 SOAT2 SOCS4 SOSTDC1 SOX12 SOX17 SPATA31E1 SPATS2 SPDYC SPEF2 SPEN SPESP1 SPMIP4 SPTBN4 SPX SRD5A3 SRGAP1 SSUH2 ST3GAL3 ST6GALNAC1 ST6GALNAC3 ST7L ST8SIA1 STAC3 STAT1 STAT2 STIM1 STK31 STK36 STK39 STON2 STOX1 STRA6 STRADA STRIP2 STXBP5 STXBP6 SUFU SUGCT SUMF1 SUSD6 SV2B SYCP2 SYNM SYT16 SYT2 SYT9 SYTL4 SYTL5 SZT2 TAC3 TAGLN3 TAMALIN TANC1 TANC2 TAOK2 TAT TBC1D14 TBC1D20 TBC1D2B TBC1D5 TBL1X TBL2 TBPL2 TCAP TCHP TCL1A TCL1B TCP11L1 TDRD10 TDRD12 TDRD7 TDRKH TEAD2 TEDDM1 TENM1 TENT5C TEP1 TESPA1 TET2 TEX2 TFAP2A TFDP3 TGIF2LX THAP8 THEMIS THNSL1 TIFAB TLN2 TLR10 TLR6 TLX2 TMCC2 TMEM106B TMEM123 TMEM132A TMEM145 TMEM14A TMEM156 TMEM169 TMEM17 TMEM170B TMEM178A TMEM260 TMEM51 TMIGD2 TMOD1 TMOD4 TNFRSF13C TNFRSF19 TNFRSF25 TNPO2 TOX TOX2 TP53INP1 TPH1 TPTE2 TRAK2 TRAM1L1 TRAM2 TRANK1 TRAPPC6A TRAPPC9 TRAT1 TRIL TRIM13 TRIM17 TRIM2 TRIM6 TRPC5 TRPM6 TSEN34 TSHR TSHZ3 TSN TSPAN14 TSPYL6 TTBK1 TTBK2 TTC24 TTC28 TTC3 TTLL3 TUBA4B TUBB8 TUBGCP2 TUBGCP5 TUBGCP6 TUFT1 TULP4 TXK TXLNB TXNDC15 UBD UBE3B UBN1 UBQLN4 UBR1 UGT2B15 UHRF2 UNC45B UNC79 USP3 USP46 USP6 UTRN UTS2B VARS2 VASH1 VAV1 VMA21 VN1R5 VPS13A VPS37D VWA5B2 WASF1 WDR17 WDR35 WDR47 WDR62 WNK4 WNT2B XAGE1B XKR9 XRN1 YAF2 YPEL1 YPEL2 YPEL4 ZAN ZAP70 ZBBX ZBTB18 ZBTB21 ZBTB38 ZBTB39 ZBTB43 ZBTB44 ZC3H6 ZCCHC2 ZCWPW1 ZCWPW2 ZEB1 ZFP14 ZFP2 ZFP28 ZFP30 ZFP37 ZFP69B ZFP90 ZFTA ZHX1 ZHX2 ZHX3 ZMAT1 ZMIZ1 ZNF10 ZNF112 ZNF135 ZNF14 ZNF155 ZNF177 ZNF184 ZNF197 ZNF2 ZNF211 ZNF214 ZNF224 ZNF225 ZNF227 ZNF229 ZNF230 ZNF233 ZNF235 ZNF236 ZNF266 ZNF28 ZNF280C ZNF280D ZNF285 ZNF292 ZNF304 ZNF331 ZNF333 ZNF345 ZNF347 ZNF382 ZNF383 ZNF385A ZNF404 ZNF407 ZNF417 ZNF428 ZNF432 ZNF436 ZNF446 ZNF451 ZNF470 ZNF471 ZNF490 ZNF491 ZNF497 ZNF518B ZNF526 ZNF528 ZNF529 ZNF530 ZNF546 ZNF547 ZNF548 ZNF549 ZNF550 ZNF557 ZNF565 ZNF566 ZNF569 ZNF570 ZNF571 ZNF575 ZNF577 ZNF582 ZNF583 ZNF597 ZNF599 ZNF606 ZNF607 ZNF610 ZNF624 ZNF638 ZNF641 ZNF654 ZNF658 ZNF664 ZNF665 ZNF671 ZNF705A ZNF709 ZNF71 ZNF766 ZNF80 ZNF805 ZNF83 ZNF831 ZNF853 ZNF862 ZNF875 ZNF879 ZNRF2 ZRANB3 ZSCAN32 ZSWIM8

Column: NIHMS977848-supplement-6.xlsx-Pure_Seminomas_to_PureEmbryonal-Unnamed_252
Caption: we defined a ranked series of miRNAs that distinguish seminoma, EC, and other NSGCTs (**Table S5**)
Genes (1391): AARD ABCA5 ABCA7 ABCB5 ABCC12 ABCC4 ABCD2 ABCD4 ABCG4 ABCG5 ABHD14A ABHD16A ABHD6 ABLIM3 ABRAXAS1 ACE ACOT12 ACTG2 ACVR1B ADAM23 ADAM32 ADAM8 ADAMTS14 ADAMTS19 ADAMTS8 ADAMTSL3 ADAMTSL4 ADCY1 ADD2 ADGRL1 ADTRP AFAP1L1 AFDN AGBL2 AGGF1 AGPAT4 AHI1 AHNAK AICDA AIM2 AJM1 AJUBA AK5 AK7 AKAP11 AKAP5 AKAP7 AKAP9 ALK ALKBH2 ALPK3 ALX4 ANAPC4 ANGEL1 ANKRD12 ANKRD2 ANKRD26 ANKRD36 ANKRD36B ANKRD52 ANO3 AP3B2 AP3M2 APC APCDD1 APH1B APLP1 APOL6 AQP6 ARHGAP21 ARHGAP28 ARHGEF1 ARID5B ARRDC4 ARVCF ASAH1 ASAP2 ASAP3 ASB2 ASB7 ASTN1 ASXL1 ATG2A ATG2B ATOH7 ATOSA ATP2A1 ATP2B1 ATP2B2 ATP4A ATP7A ATP8A1 ATP8B3 ATR ATRN ATXN1 ATXN7 B3GAT2 B3GNT9 B4GALNT1 BACH1 BAG3 BAHD1 BAIAP3 BAMBI BANK1 BBS10 BBS5 BCDIN3D BCL7A BEND4 BEND6 BICDL1 BICRAL BLK BLOC1S3 BLZF1 BMERB1 BMF BMI1 BNC1 BNC2 BNIP5 BRD10 BRSK1 BSN BST1 BTAF1 BTBD17 BTBD8 BTNL9 BTRC C14orf39 C15orf61 C17orf67 C19orf44 C1QL4 C1orf115 C22orf39 C5 C6orf163 C6orf52 CA13 CA3 CABYR CACNA1G CACNA2D2 CACNA2D3 CACNB3 CACUL1 CADM4 CALN1 CAMK2A CAMK2D CAMP CAPN13 CAPN14 CAPN3 CARD8 CARF CARMIL3 CATSPERE CATSPERG CBLB CC2D2B CCDC117 CCDC148 CCDC171 CCDC181 CCDC191 CCDC88A CCDC92 CCNG2 CCP110 CD160 CD164 CD19 CD200R1 CD207 CD226 CD28 CD33 CD38 CD3G CD40LG CD47 CD6 CD96 CDC42SE2 CDCA7 CDH12 CDH2 CDH24 CDK2AP1 CDK5R1 CDO1 CDX1 CDYL CEACAM6 CEBPA CELF6 CELSR1 CEP19 CEP290 CERS6 CES3 CETP CFAP161 CFAP20DC CFAP44 CFAP47 CFAP58 CFP CGB7 CHAT CHD6 CHD7 CHN1 CHN2 CHRFAM7A CHRNA10 CHST2 CIC CIMIP2B CIZ1 CLDN15 CLDN19 CLEC4D CLEC4F CLEC6A CLHC1 CLIC5 CLIP3 CLMN CNIH2 CNR1 CNTLN CNTN3 CNTN4 CNTRL COL17A1 COL22A1 COL23A1 COL6A6 COMMD3 CPAP CPEB1 CPEB3 CPLANE1 CPN1 CPNE9 CPS1 CRHBP CRTC3 CSAD CSGALNACT2 CSMD1 CSMD3 CSNK1E CSNK1G1 CSRNP2 CTAG2 CTXN1 CUL9 CUX2 CXCL9 CXCR4 CXCR6 CYP26B1 CYP2C8 CYP2F1 CYP2R1 CYP2U1 CYP46A1 CYP4X1 CYP7A1 CYS1 CYTH1 DACH2 DAPP1 DCAF4L1 DCAF4L2 DCAF5 DCANP1 DCHS1 DCLK2 DCST2 DCUN1D4 DDHD1 DDHD2 DDIT4L DDX4 DDX53 DDX6 DDX60 DEFB124 DEFB126 DENND4A DENND5B DEPDC7 DGAT2 DGAT2L6 DGKD DHFR2 DIP2A DISP2 DLK2 DMC1 DMRT1 DMXL2 DNAAF4 DNAAF9 DNAH1 DNAH10 DNAH5 DNAH8 DNAJC13 DNAJC22 DNAJC28 DNASE1L3 DNHD1 DNMBP DOCK11 DOCK8 DOK1 DOK3 DOP1B DPP10 DPY19L2 DPYS DPYSL5 DQX1 DRC2 DSG4 DST DTHD1 DUOX1 DUSP18 DUSP19 DUSP22 DVL3 DYRK1B DZIP1L DZIP3 EDAR EFCAB7 EFEMP1 EFHC1 EFNA3 EHD3 EID2B ELAVL2 ELL ELMO1 ELOVL3 ELOVL6 EML5 EML6 EMX1 ENC1 ENKUR ENTPD5 ENTREP3 EOGT EPB41L2 EPB41L4A EPHA7 EPM2A EPX ERCC6 ESPNL ESRRG ETV5 ETV7 EXD2 EXOC6 EYS FABP7 FAIM2 FAM117B FAM124B FAM135B FAM171A2 FAM186A FAM221A FAM222B FAM227B FAM47E FAM53A FAM53B FAM9B FARP2 FBLN5 FBXL2 FBXL20 FBXO10 FBXO41 FBXO43 FBXO45 FBXO46 FBXO6 FCHSD2 FCMR FCRL1 FCRL2 FCRL3 FCRL6 FCRLA FGD3 FGD5 FGF13 FGF9 FMN2 FMNL3 FMO3 FNBP1L FNDC5 FNDC7 FOCAD FOLR1 FOXD2 FOXI1 FOXO1 FOXR2 FRMD6 FRY FRZB FSD1 FSD1L FTHL17 FYB1 FYTTD1 G2E3 G6PC1 GAB2 GABRA3 GABRE GAL3ST1 GALC GALNT16 GARIN1A GAS2L1 GBA3 GCA GCAT GCK GCNT1 GCOM1 GDPD4 GET1 GFI1 GHRL GIP GKAP1 GLIPR2 GLIS3 GLRA2 GLYATL1 GLYATL2 GMPR GNA14 GNAO1 GNAT2 GNE GOLGA8A GPAT2 GPAT4 GPATCH11 GPHA2 GPR137B GPR151 GPR155 GPR161 GPR174 GPR18 GPR39 GPR4 GPR55 GPR61 GPR82 GPRASP1 GPRIN3 GRAMD1C GRAMD4 GRIN3A GRM1 GRM2 GSTA4 GXYLT1 GXYLT2 GYS2 GZMK H1-2 H2AC14 H2AC16 H2AC4 H2AC6 H2AC8 H2BC13 H2BC14 H2BC5 H3C1 H3C10 H3C3 H4C4 HABP4 HACD4 HCN1 HCN4 HDAC9 HDC HEATR5B HECA HECTD4 HECW2 HERC5 HERPUD2 HFM1 HGSNAT HHEX HIVEP1 HLCS HLF HMG20A HOXB7 HPCA HPD HPS4 HPX HSF2 HSPBAP1 HTR1B HTR6 HTR7 HUNK HVCN1 ICAM4 ID4 IER5 IFI16 IFIH1 IFIT5 IFNAR2 IFNG IFT172 IFT80 IGF1 IGIP IGSF22 IGSF5 IGSF6 IKZF1 IKZF2 IKZF3 IL12B IL16 IL18RAP IL22RA1 IL2RB INPP5E INPPL1 INSC INSM2 INSYN2B IPCEF1 IQCH IQCN IRF4 IRF9 IRGQ IRX1 IRX5 IRX6 ITIH4 ITM2C ITPRIP JCAD JOSD1 JUP KANK1 KANK3 KANK4 KAT2B KATNAL1 KATNBL1 KBTBD4 KCNA2 KCNA3 KCNB2 KCNC1 KCNH3 KCNH7 KCNIP2 KCNJ10 KCNJ12 KCNK10 KCNK13 KCNN3 KCNRG KCNS1 KCNV2 KIAA0319 KIAA0513 KIF21B KIF25 KIF26A KIF7 KIT KLF12 KLF7 KLHL15 KLHL24 KLK2 KLK5 KNTC1 KREMEN1 KSR2 L3MBTL2 LANCL1 LANCL2 LAX1 LBH LCLAT1 LCMT2 LCOR LDHAL6A LDLRAD3 LHB LHFPL2 LHFPL3 LIFR LIN7B LINGO2 LMO2 LNPK LOXL2 LPIN1 LPIN2 LRAT LRRC37B LRRC49 LRRC4B LRRC7 LRRIQ1 LUZP4 LY75 LY9 LYG2 LYST LZTS1 M1AP MACROH2A2 MAG MAGEA10 MAGEA4 MAGEA8 MAGEA9B MAGEB1 MAGEB16 MAGEB18 MAGEB2 MAGEC1 MAGEC2 MAGEC3 MANEA MAP1A MAP3K12 MAP3K19 MAP3K5 MAP3K8 MAP4K4 MAP7D2 MAPDA MAPKBP1 MAST1 MAST3 MATCAP2 MBP MCMDC2 MCOLN2 MDGA2 MEGF9 MEIOB MESP2 METTL4 MEX3A MEX3B MFAP3L MGAT3 MGAT4A MGAT5 MGAT5B MIA MIA2 MICAL1 MINAR1 MLLT3 MLNR MME MMP16 MMP2 MMP25 MNX1 MOB1B MRGPRX3 MRTFB MS4A1 MS4A12 MSC MSH4 MSL2 MSX2 MTCP1 MTMR10 MTMR3 MTMR7 MTURN MTUS2 MUC21 MUCL3 MVB12B MVK MYB MYCL MYH4 MYO15B MYO16 MYO3B NAA11 NAA40 NAB2 NABP1 NACAD NAIP NALCN NALF2 NANOS1 NANOS3 NAPSA NBAS NBPF11 NBPF14 NBPF15 NBPF3 NBPF9 NCK2 NCKAP1 NCOA6 NCOA7 NCR3 NECAB1 NEDD4 NEIL2 NEK1 NEK5 NELL1 NELL2 NENF NETO2 NEURL1 NEUROG1 NFASC NFIB NIN NISCH NKAIN2 NKAIN4 NKPD1 NKX2-2 NLRC5 NLRP1 NLRP14 NLRP9 NME9 NMUR1 NPBWR1 NPFF NPHP1 NPY1R NPY5R NR1D2 NR2C2AP NRCAM NRG2 NRG3 NRL NRXN2 NT5C2 NT5DC3 NTAN1 NTRK3 NUDT11 NUDT17 NUTM2A NUTM2D NXPH4 OC90 OPHN1 OPRK1 OR2B6 OR2C3 OR2L2 OR4F29 OR7E24 OSBPL3 OTOF OTUD3 P2RY10 P2RY12 P2RY13 P2RY4 P3H2 PABIR3 PABPC5 PACC1 PADI2 PAG1 PAK5 PALM3 PARD6G PARP15 PARP16 PASD1 PASK PBX2 PBXIP1 PCMTD1 PCSK1N PCYOX1 PCYOX1L PDCD1 PDCD4 PDE2A PDE3B PDE4B PDE8A PDPN PEX11A PFKM PGBD2 PGLYRP4 PHOX2A PHTF2 PIANP PIAS1 PIAS3 PIBF1 PIGH PIK3C2B PIK3CD PIK3CG PIK3R2 PIK3R3 PIP4P2 PIP5K1B PIWIL1 PIWIL4 PKD1L2 PLA2G2D PLB1 PLCD4 PLCE1 PLCG2 PLCXD2 PLEKHA1 PLEKHA2 PLEKHA7 PLEKHG4 PLEKHH1 PLEKHM3 PLPP4 PLXNA2 PNLDC1 PNMA8A PODXL2 POGZ PON3 POPDC1 POU2F2 PPARD PPARG PPFIA3 PPM1J PPM1M PPP1R13B PPP1R14C PPP1R18 PPP1R3B PPP2R5B PPP3CC PPP4R3C PPP4R4 PRAME PRCD PRDM1 PRELP PREX1 PRODH PROSER3 PRPH2 PRR15 PRR18 PRSS53 PSD2 PSD4 PSKH2 PSORS1C2 PTH2 PTH2R PTHLH PTK2B PTPN22 PTPN3 PTPRC PTPRS PTPRT PVRIG PXDC1 PXDNL PYHIN1 QRFP R3HDM1 RAB11FIP5 RAB29 RAB36 RAB4B RAB6B RAB6D RACGAP1 RAD51AP2 RAI1 RALGAPA1 RALGPS1 RANBP17 RAPGEF2 RAPH1 RARB RASD1 RASGRF1 RASGRP1 RASL10B RASSF2 RAVER2 RBL2 RBM11 RBM20 RBM24 RBM46 RBMXL2 RCBTB2 RD3 REC114 REDIC1 REM1 RET RETREG2 REV3L RFESD RFXAP RGL4 RGS20 RHD RHEX RHOBTB3 RIBC1 RIC8B RNASE10 RNF144A RNF146 RNF17 RNF180 RNF182 RNF214 RNF216 RNF43 RNPEP RORB RP1L1 RPL10L RPP30 RPRM RPS6KA3 RPS6KA5 RSPH10B2 RTBDN RTL4 RTN1 RTN4RL1 RUBCN RUSC1 S100A1 S100Z SACS SAMD11 SAMD5 SAMTOR SANBR SAXO2 SAXO5 SAXO6 SBK1 SCAMP5 SCAPER SCN11A SCN2A SCN8A SCPEP1 SCUBE3 SDC2 SEC16B SEC31B SECISBP2L SEMA4F SEMA4G SENP5 SERTAD2 SESTD1 SFI1 SFMBT1 SFR1 SFTPB SH2D1A SH2D4B SH2D6 SH3BGR SH3BP1 SHD SHE SHFL SHH SHOC2 SIAE SIDT2 SIGLEC8 SIK2 SIPA1L2 SIPA1L3 SIRAL2 SIRPG SIX2 SKAP2 SLA2 SLAMF6 SLAMF7 SLC12A5 SLC12A6 SLC17A7 SLC18A2 SLC22A5 SLC25A12 SLC26A3 SLC26A7 SLC28A3 SLC35A1 SLC40A1 SLC43A1 SLC45A3 SLC4A11 SLC4A8 SLC5A7 SLC60A1 SLC6A5 SLC7A4 SLC9A5 SLC9B2 SLF2 SLFN5 SLITRK2 SMAD3 SMAD9 SMARCA2 SMCHD1 SMPDL3A SNAP91 SNCA SNORC SNTN SNX1 SNX10 SNX31 SOAT2 SOCS4 SOSTDC1 SOX12 SOX17 SPATA31E1 SPATS2 SPDYC SPEF2 SPEN SPESP1 SPMIP4 SPTBN4 SPX SRD5A3 SRGAP1 SSUH2 ST3GAL3 ST6GALNAC1 ST6GALNAC3 ST7L ST8SIA1 STAC3 STAT1 STAT2 STIM1 STK31 STK36 STK39 STON2 STOX1 STRA6 STRADA STRIP2 STXBP5 STXBP6 SUFU SUGCT SUMF1 SUSD6 SV2B SYCP2 SYNM SYT16 SYT2 SYT9 SYTL4 SYTL5 SZT2 TAC3 TAGLN3 TAMALIN TANC1 TANC2 TAOK2 TAT TBC1D14 TBC1D20 TBC1D2B TBC1D5 TBL1X TBL2 TBPL2 TBXT TCAP TCHP TCL1A TCL1B TCP11L1 TDRD10 TDRD12 TDRD7 TDRKH TEAD2 TEDDM1 TENM1 TENT5C TEP1 TESPA1 TET2 TEX2 TFAP2A TFDP3 TGIF2LX THAP8 THEMIS THNSL1 TIFAB TLN2 TLR10 TLR6 TLX2 TMCC2 TMEM106B TMEM123 TMEM132A TMEM145 TMEM14A TMEM156 TMEM169 TMEM17 TMEM170B TMEM178A TMEM260 TMEM51 TMIGD2 TMOD1 TMOD4 TNFRSF13C TNFRSF19 TNFRSF25 TNPO2 TOX TOX2 TP53INP1 TPH1 TPTE2 TRAK2 TRAM1L1 TRAM2 TRANK1 TRAPPC6A TRAPPC9 TRAT1 TRIL TRIM13 TRIM17 TRIM2 TRIM6 TRPC5 TRPM6 TSEN34 TSHR TSHZ3 TSN TSPAN14 TSPYL6 TTBK1 TTBK2 TTC24 TTC28 TTC3 TTLL3 TUBA4B TUBB8 TUBGCP2 TUBGCP5 TUBGCP6 TUFT1 TULP4 TXK TXLNB TXNDC15 UBD UBE3B UBN1 UBQLN4 UBR1 UGT2B15 UHRF2 UNC45B UNC79 USP3 USP46 USP6 UTRN UTS2B VARS2 VASH1 VAV1 VMA21 VN1R5 VPS13A VPS37D VWA5B2 WASF1 WDR17 WDR35 WDR47 WDR62 WNK4 WNT2B XAGE1B XKR9 XRN1 YAF2 YPEL1 YPEL2 YPEL4 ZAN ZAP70 ZBBX ZBTB18 ZBTB21 ZBTB38 ZBTB39 ZBTB43 ZBTB44 ZC3H6 ZCCHC2 ZCWPW1 ZCWPW2 ZEB1 ZFP14 ZFP2 ZFP28 ZFP30 ZFP37 ZFP69B ZFP90 ZFTA ZHX1 ZHX2 ZHX3 ZMAT1 ZMIZ1 ZNF10 ZNF112 ZNF135 ZNF14 ZNF155 ZNF177 ZNF184 ZNF197 ZNF2 ZNF211 ZNF214 ZNF224 ZNF225 ZNF227 ZNF229 ZNF230 ZNF233 ZNF235 ZNF236 ZNF266 ZNF28 ZNF280C ZNF280D ZNF285 ZNF292 ZNF304 ZNF331 ZNF333 ZNF345 ZNF347 ZNF382 ZNF383 ZNF385A ZNF404 ZNF407 ZNF417 ZNF428 ZNF432 ZNF436 ZNF446 ZNF451 ZNF470 ZNF471 ZNF490 ZNF491 ZNF497 ZNF518B ZNF526 ZNF528 ZNF529 ZNF530 ZNF546 ZNF547 ZNF548 ZNF549 ZNF550 ZNF557 ZNF565 ZNF566 ZNF569 ZNF570 ZNF571 ZNF575 ZNF577 ZNF582 ZNF583 ZNF597 ZNF599 ZNF606 ZNF607 ZNF610 ZNF624 ZNF638 ZNF641 ZNF654 ZNF658 ZNF664 ZNF665 ZNF671 ZNF705A ZNF709 ZNF71 ZNF766 ZNF80 ZNF805 ZNF83 ZNF831 ZNF853 ZNF862 ZNF875 ZNF879 ZNRF2 ZRANB3 ZSCAN32 ZSWIM8
